Gene lists read by software from the paper's tables and supplementary files (Rummagene). Names were converted to human gene symbols, whatever the organism studied; row order is not kept.

Genes (15): AMPD1, CAMK2A, CKMT2, FSD2, JPH1, KY, LMOD3, MYL2, MYLK2, MYOT, STAC3, SYNPO2L, TNNC1, TNNT1, TRIM72
Column: 41598_2019_Article_49548.nxml--Gene_symbol
Caption: (76.62%) that were downregulated in Songliao pigs. Of these, 65 genes are novel and 8**1**  List of the most significant 15 differentially expressed genes in Songliao black and landrace pigsKYLMOD3SYNPO2LCAMK2ASTAC3MYLK2CKMT2TNNC1MYL2TRIM72AMPD1JPH1MYOTTNNT1FSD2

Genes (43): AGMAT, BAMBI, CAMK1G, CCNG1, DEPP1, ELF5, FAM174A, FOSL1, GGACT, INMT, IPO13, IRS1, KIF1B, LCLAT1, LMCD1, LRRC39, MAP3K2, NCF2, NEURL1, NNAT, NR4A3, NTN4, PDZD9, PGAM2, PGM1, REEP1, RNF157, SELENOI, SIX4, SLN, SRF, STAC3, STMN2, STRIP2, SYNC, TEX2, TLE4, TPK1, TRIM72, TTC9, VDR, VLDLR, WWP1
Column: 41598_2019_49548_MOESM7_ESM.xlsx-lncrna_deg_gtf_closest_genes_fd-HIVEP2
Caption: Dataset 7

Genes (763): A2M, ABCA4, ABCC4, ABCC6, ABHD2, ABHD5, ABLIM2, ACACB, ACKR1, ACKR5, ACOT11, ACSM5, ACTA1, ACTN2, ACTN3, ACVR1C, ACVR2B, ACYP2, ADAMDEC1, ADAMTS20, ADAMTS8, ADCY2, ADSS1, AGL, AGMAT, AGMO, AHRR, AK1, AK5, AKAP1, AKAP6, ALDH2, ALDOA, AMD1, AMDHD1, AMIGO2, AMOT, AMPD1, ANK2, ANK3, ANKRD28, ANKRD33B, ANKRD34A, ANKRD39, ANKRD66, ANKRD9, ANO6, AP3B2, AP4E1, AR, ARAF, ARG2, ARIH2, ARL5B, ASB1, ASB11, ASB2, ASB5, ATF3, ATP1A2, ATP1B1, ATP2A1, ATP2A2, ATP6V0A4, ATP8A1, ATXN1, AZIN1, BACH2, BAG2, BAG3, BAMBI, BATF2, BCL6, BCO1, BHLHE40, BIN1, BOD1, BOK, BPGM, BTBD1, BTBD6, BTC, BTG2, BZW2, C7, CA3, CA4, CACNA2D1, CACNB1, CALHM6, CAMK1G, CAMK2A, CAMK2D, CAND2, CAP2, CAPN3, CAPN6, CAPZA2, CARNMT1, CARNS1, CASQ1, CASQ2, CASZ1, CCDC158, CCL11, CCNG1, CD22, CD248, CD300A, CDC34, CDC45, CDC50B, CDCP1, CDH1, CDH3, CDK20, CDKN1C, CDR2, CEACAM1, CELF2, CELSR3, CENPE, CEP112, CEP85, CES3, CFAP54, CFB, CFL2, CHAC1, CHKA, CHRNA4, CIMIP4, CIPC, CKM, CKMT2, CLCA1, CLCN4, CLDN11, CLDN12, CLEC2B, CLIC5, CLIP1, CMBL, CMYA5, CNKSR2, CNTFR, COL11A1, COL27A1, COL2A1, COPS5, COQ10A, CORO6, COX10, COX7A1, CPEB1, CPEB3, CROCC2, CRYBG3, CSF2RB, CSF3R, CSPG4, CTCFL, CTHRC1, CUL5, CXCL10, CYP1A1, DAO, DBF4, DBNDD2, DCAF10, DCAF6, DCUN1D1, DDAH1, DDIT4L, DDR2, DENND1B, DEPP1, DES, DGKB, DLST, DMD, DMPK, DMXL1, DNAH11, DNAJB4, DNAJB5, DNASE1L3, DOT1L, DTNA, DUSP8, ECPAS, ECSIT, EEF1A2, EGF, EGLN3, EGR1, EIF4E, EIF4G3, ELF5, EMILIN3, EML1, ENAH, ENO3, ENOX2, ENTREP1, EPB41L4B, EPHB2, EPPK1, ESRP1, ESRRG, EVA1C, EYA1, FADS1, FADS2, FAIM2, FAM107B, FAM163A, FAM174A, FAM184B, FAM78A, FASTKD1, FBP2, FBXL17, FBXO11, FBXO31, FCER1A, FEM1A, FGF13, FGFR1OP2, FGFR4, FHIP1A, FHL3, FHOD1, FHOD3, FILIP1, FKBP3, FLNC, FLVCR2, FMO1, FOS, FOSB, FOSL1, FRAS1, FREM2, FRRS1L, FRY, FRZB, FSD2, FXR1, FYCO1, G0S2, GADD45A, GADD45B, GALNT15, GALNT5, GAPDH, GATA3, GBP1, GBP2, GDF10, GGACT, GGT5, GJA8, GMPR, GPD2, GPHN, GPI, GPR157, GPRC5C, GPRC5D, GPX3, GRID2, GRIP2, GYG1, GYS1, HACD1, HBEGF, HCN2, HDC, HECA, HIP1R, HIVEP2, HMCN2, HOMER1, HOMER2, HOMER3, HOXC10, HRC, HS6ST1, HSD17B14, HSD3B1, HSF2, HSPA1L, HSPB7, HSPB8, HTRA4, IDH2, IDH3A, IER5, IGDCC4, IGFBP2, IGSF3, IKZF2, IL27RA, IMPA2, INHBB, INMT, INPP5J, INTS2, IPO13, IQCK, IRS1, ITGA8, ITIH4, JPH1, JPH2, JTB, KANK4, KBTBD8, KCNB1, KCNH2, KCNJ12, KCNJ2, KCNMA1, KCNN3, KCNQ1, KCNQ5, KCNS3, KCTD17, KDM6A, KIAA0232, KIF1B, KIT, KLC2, KLF5, KLHL23, KLHL25, KLHL31, KLHL33, KLHL38, KLHL41, KMT2D, KPNA1, KPNA3, KY, LAD1, LAMA1, LAMA2, LARGE1, LCLAT1, LCN2, LDHA, LEF1, LEP, LHFPL3, LIMK1, LINGO1, LMCD1, LMO7, LMOD3, LPCAT2, LRRC14B, LRRC2, LRRC20, LRRC39, LRRC55, LRRC66, LRRFIP1, LRRFIP2, LSMEM1, LYSMD2, LYZ, MACROD1, MAMSTR, MAP2K6, MAP3K2, MAP3K20, MAP3K7CL, MAP6, MAPK12, MAPK6, MAPKAPK2, MAPT, MAST4, MCU, MED13, MEF2C, MEGF10, MET, METAP1, MICALL2, MID1IP1, MLF1, MLIP, MLPH, MMRN2, MN1, MNMIP1, MOGAT2, MON1A, MPZ, MRPS27, MS4A10, MS4A2, MS4A4A, MSMB, MSS51, MST1R, MT-ATP8, MTUS2, MYBPC2, MYH3, MYH4, MYH7, MYL1, MYL2, MYL6B, MYLK2, MYOM1, MYORG, MYOT, MYOZ1, NAA50, NABP1, NAMPT, NARS2, NCAM1, NCF2, NDRG4, NDUFB3, NEB, NEDD4, NEU3, NEURL1, NEXN, NFATC3, NMNAT3, NMRK2, NNAT, NNT, NR1D2, NR4A3, NRAP, NREP, NRIP1, NRK, NTMT2, NTN4, NUDT4, NUPR1, NUSAP1, OAZ3, OBSL1, OLR1, ORAI3, OSGIN1, OTUD1, P2RX5, P2RY1, P2RY2, PACSIN3, PADI2, PALLD, PAQR3, PARVB, PCDH18, PCDHA11, PCK1, PDE4C, PDE4D, PDE7A, PDGFRA, PDLIM3, PDLIM5, PDLIM7, PDP1, PDZD9, PDZK1IP1, PDZRN3, PEBP4, PEG10, PERP, PFKFB1, PFKM, PFN2, PGAM2, PGK1, PGLYRP2, PGM1, PGM2L1, PGP, PHC3, PHGDH, PHKA1, PHKB, PHKG1, PHTF2, PIP4K2B, PKD1, PKDCC, PKIA, PKM, PKNOX2, PLCD4, PLCE1, PLCL2, PLEKHB1, PLEKHS1, PLN, PLPP7, PLXNA1, POLH, POLR1A, PON1, PON3, POPDC1, POPDC3, PPARGC1B, PPL, PPM1B, PPP1R1A, PPP1R2, PPP1R3C, PPP1R3G, PPP2R3A, PPP3CB, PPP3R1, PPP4R4, PPTC7, PREPL, PRIM2, PRIMA1, PRKAA2, PRKAB2, PRKAG3, PRKAR2A, PRKCA, PRKCQ, PRKG1, PROB1, PRX, PRXL2B, PSMD11, PSRC1, PSTPIP2, PTDSS1, PTGER3, PTGES3L, PTP4A3, PTPN14, PTPN4, PTPRU, PTX3, PWWP3B, PYGM, PYGO1, RAB19, RAF1, RAMP1, RAPGEF1, RBM24, RBM38, RBP5, RCAN1, RDH13, REEP1, RENBP, RET, RFX7, RGS22, RGS7, RHBG, RHOBTB2, RNF122, RNF128, RNF157, RNF223, RNF34, ROCK2, RORA, RPS6KA2, RPS6KA3, RRAD, RRM2B, RTN2, RUNX1, RXRG, S100A13, S100A4, S100B, S1PR3, SACS, SAV1, SBSN, SCG5, SCML4, SCN1B, SCN4A, SELENOI, SEMA4D, SEMA6C, SGCD, SGCG, SGMS2, SH3BGR, SHISA2, SHISA4, SHMT1, SHROOM3, SIGLEC14, SIX2, SIX4, SLC11A1, SLC12A2, SLC12A5, SLC16A3, SLC16A5, SLC20A2, SLC22A16, SLC22A23, SLC25A12, SLC25A24, SLC25A4, SLC29A2, SLC2A12, SLC36A2, SLC37A4, SLC38A3, SLC39A10, SLC39A4, SLC41A3, SLC7A8, SLC9A2, SLN, SMG1, SMPDL3B, SMTNL2, SOX18, SOX6, SOX9, SPIN3, SPTB, SPTBN2, SPTSSA, SRCAP, SREBF1, SRF, SRL, SRPK3, SRXN1, SSH2, ST8SIA2, STAC, STAC3, STAU2, STC1, STMN2, STMN3, STMN4, STON2, STRADB, STRIP2, STYX, SULT1A3, SUSD5, SVIL, SYN1, SYNC, SYNPO, SYNPO2, SYNPO2L, TACR1, TANC2, TCAP, TCEA3, TCN1, TEAD1, TENM1, TET2, TEX2, TEX9, TFRC, TIAM2, TLCD4, TLE4, TMEM140, TMEM170B, TMEM176A, TMEM182, TMEM201, TMEM254, TMEM38A, TMEM38B, TMEM45A, TMEM52, TMEM69, TMEM86A, TMOD1, TNFRSF11B, TNFRSF12A, TNIK, TNNC1, TNNC2, TNNI2, TNNT1, TNNT3, TOB1, TPK1, TPM1, TPM2, TREH, TRIB1, TRIB3, TRIM63, TRIM7, TRIM72, TRPM5, TTC12, TTC23, TTC39A, TTC9, TUBA8, TUBB4B, TXLNB, UBE2D1, UBE2D4, UBE2G1, UBE2QL1, UBR3, UCHL1, UNC45B, USF3, USP13, USP2, USP24, USP28, VAPA, VCL, VDR, VEGFD, VEPH1, VLDLR, VMA21, VPS13A, WIPF3, WNK1, WNK2, WWP1, XIRP2, XK, YBX3, YIPF1, ZBTB18, ZBTB44, ZDHHC18, ZDHHC22, ZNF106, ZNF462, ZNF469, ZNF639, ZNF853, ZSWIM2, ZYG11B
Column: 41598_2019_49548_MOESM3_ESM.xlsx-Sheet1-Gene_Symble
Caption: Dataset 2

Genes (783): A2M, ABCA4, ABCC4, ABCC6, ABHD2, ABHD5, ABLIM2, ACACB, ACKR1, ACKR5, ACOT11, ACSM5, ACTA1, ACTN2, ACTN3, ACVR1C, ACVR2B, ACYP2, ADAMDEC1, ADAMTS20, ADCY2, ADSS1, AGL, AGMAT, AGMO, AHRR, AK1, AK5, AKAP1, AKAP6, ALDH2, ALPK3, AMD1, AMDHD1, AMIGO2, AMOT, AMPD1, ANK2, ANK3, ANKRD28, ANKRD33B, ANKRD34A, ANKRD39, ANKRD66, ANKRD9, ANO6, ANXA2R, AP3B2, AP4E1, AR, ARAF, ARG2, ARIH2, ARL5B, ASB1, ASB11, ASB2, ASB5, ATF3, ATP1A2, ATP1B1, ATP2A1, ATP2A2, ATP6V0A4, ATP8A1, ATXN1, AZIN1, BACH2, BAG2, BAG3, BAMBI, BATF2, BCL6, BCO1, BHLHE40, BIN1, BOK, BPGM, BTBD1, BTBD6, BTC, BTG2, BZW2, C12orf75, C19orf47, C1orf159, C1orf21, C7, CA3, CA4, CACNA2D1, CACNB1, CALHM6, CAMK1G, CAMK2A, CAND2, CAP2, CAPN3, CAPN6, CAPZA2, CARNMT1, CARNS1, CASQ1, CASQ2, CASZ1, CCDC158, CCL8, CCNG1, CD22, CD248, CD68, CDC34, CDC45, CDC50B, CDCP1, CDH1, CDH3, CDK20, CDK5RAP1, CDKN1C, CDR2, CELF2, CELSR3, CENPE, CEP112, CEP85, CES2, CES3, CFAP418, CFAP54, CFL2, CHAC1, CHKA, CHRNA4, CIMIP4, CIPC, CKM, CKMT2, CLCA1, CLCN4, CLDN12, CLEC2B, CLIC5, CLIP1, CMBL, CMYA5, CNKSR2, CNTFR, COL11A1, COL27A1, COL2A1, COPS5, COQ10A, CORO6, COX10, COX6A2, COX7A1, CPEB3, CROCC2, CRYBG3, CSF2RB, CSF3R, CSPG4, CTCFL, CTHRC1, CUL5, CXCL10, CYP1A1, DAO, DBF4, DBNDD2, DCAF10, DCAF6, DCUN1D1, DDAH1, DDIT4L, DDR2, DENND1B, DEPP1, DES, DGKB, DHRSX, DIAPH1, DLST, DMD, DMXL1, DNAH11, DNAJB4, DNAJB5, DNASE1L3, DOT1L, DSP, DTNA, DUSP8, ECPAS, ECSIT, EEF1A2, EGF, EGLN3, EGR1, EIF4E, EIF4G3, ELF5, EMILIN3, EML1, ENAH, ENO3, ENOX2, ENTREP1, EPB41L4B, EPHB2, EPPK1, ERVW-1, ESRP1, ESRRG, EVA1C, EYA1, FADS1, FADS2, FAIM2, FAM107B, FAM13A, FAM163A, FAM174A, FAM184B, FAM220A, FAM78A, FASTKD1, FBP2, FBXL17, FBXO11, FBXO31, FCER1A, FEM1A, FGFR1OP2, FGFR4, FHIP1A, FHL3, FHOD1, FHOD3, FILIP1, FKBP3, FLNC, FLVCR2, FMO1, FOS, FOSB, FOSL1, FRAS1, FREM2, FRRS1L, FRY, FRZB, FSD2, FXR1, FYCO1, G0S2, GADD45A, GADD45B, GALNT15, GALNT17, GALNT5, GAPDH, GATA3, GBP2, GDF10, GGACT, GGT5, GJA8, GMPR, GNGT2, GPC6, GPD2, GPHN, GPI, GPR157, GPRC5C, GPRC5D, GPX3, GRID2, GRIP2, GYG1, GYS1, HACD1, HBEGF, HCN2, HDC, HECA, HIP1R, HIVEP2, HMCN2, HOMER1, HOMER2, HOXC10, HRC, HS6ST1, HSD17B14, HSF2, HSPA1L, HSPB7, HSPB8, HTRA4, IDH2, IDH3A, IER5, IGDCC4, IGFBP2, IGSF3, IKZF2, IL27RA, IMPA2, INHBB, INPP5J, INTS2, IPO13, IQCK, IRS1, ITGA8, ITIH4, JPH1, JPH2, KANK4, KBTBD8, KCNB1, KCNH2, KCNJ2, KCNMA1, KCNN3, KCNQ1, KCNQ5, KCNS3, KCTD17, KDM6A, KIAA0232, KIF1B, KIT, KLC2, KLF5, KLHL25, KLHL31, KLHL33, KLHL38, KLHL41, KMT2D, KPNA1, KPNA3, KY, LAD1, LAMA1, LAMA2, LARGE1, LCLAT1, LCN2, LDB3, LDHA, LEF1, LEP, LHFPL3, LIFR, LIMK1, LINGO1, LMCD1, LMO7, LMOD3, LOC400499, LPCAT2, LRRC14B, LRRC2, LRRC20, LRRC39, LRRC55, LRRC66, LRRFIP1, LRRFIP2, LSMEM1, LY6G6F, LYSMD2, LYZ, MACROD1, MAMSTR, MAP2K6, MAP3K2, MAP3K20, MAP3K7CL, MAP6, MAPK12, MAPK6, MAPKAPK2, MAPT, MAS1L, MAST4, MCU, MED13, MEF2C, MEGF10, MET, METAP1, MICAL2, MICALL2, MID1IP1, MLF1, MLIP, MLPH, MMRN2, MN1, MNMIP1, MOGAT2, MON1A, MPZ, MRPS27, MS4A10, MS4A2, MSMB, MSS51, MST1R, MTUS2, MXRA5, MYBPC2, MYH10, MYH3, MYH4, MYH6, MYL1, MYL2, MYL6B, MYLK2, MYO18A, MYOM1, MYORG, MYOT, MYOZ1, NAA50, NABP1, NAMPT, NARS2, NCAM1, NCF2, NDRG4, NDUFB3, NEB, NEDD4, NEU3, NEURL1, NEXN, NFATC3, NMNAT3, NMRK2, NNAT, NNT, NOL3, NR1D2, NR4A1, NR4A3, NRAP, NREP, NRIP1, NRK, NTMT2, NTN4, NUPR1, NUSAP1, OAZ3, OBSCN, OBSL1, OLR1, ORAI3, OSGIN1, OTUD1, P2RY1, P2RY2, PACSIN3, PADI2, PALLD, PAQR3, PARVB, PCDH18, PCDHAC2, PCED1B, PCK1, PDE4D, PDE4DIP, PDE7A, PDGFRA, PDLIM3, PDLIM5, PDLIM7, PDP1, PDZD9, PDZK1IP1, PDZRN3, PEBP4, PEG10, PERP, PFKFB1, PFKM, PFN2, PGAM2, PGK1, PGLYRP2, PGM1, PGM2L1, PGP, PHC3, PHGDH, PHKA1, PHKB, PHKG1, PHTF2, PIP4K2B, PKD1, PKDCC, PKIA, PKM, PKNOX2, PLCD4, PLCE1, PLCL2, PLEKHB1, PLEKHS1, PLN, PLPP7, PLXNA1, POLH, POLR1A, PON1, PON3, POPDC1, POPDC3, PPARGC1B, PPL, PPP1R1A, PPP1R3C, PPP1R3G, PPP2R3A, PPP4R4, PPTC7, PREPL, PRIM2, PRIMA1, PRKAA2, PRKAB2, PRKAG3, PRKAR2A, PRKCA, PRKCQ, PRKG1, PROB1, PRR33, PRUNE2, PRX, PRXL2B, PSMD11, PSRC1, PSTPIP2, PTDSS1, PTGER3, PTGES3L, PTP4A3, PTPN14, PTPN4, PTPRU, PTX3, PVR, PWWP3B, PYGM, PYGO1, RAB19, RAF1, RAMP1, RAPGEF1, RBM24, RBM38, RBP5, RCAN1, RDH13, REEP1, RENBP, RET, RFX7, RGMB, RGS22, RGS7, RHBG, RHOBTB2, RNF122, RNF128, RNF157, RNF168, RNF223, RNF34, ROCK2, RORA, RPL14, RPS6KA2, RPS6KA3, RRAD, RRM2B, RTN2, RUNX1, RXRG, S100A13, S100A4, S100B, S1PR3, SACS, SAV1, SBSN, SCG5, SCHIP1, SCML4, SCN1B, SCN4A, SELENOI, SEMA4D, SEMA6C, SEPTIN6, SGCD, SGCG, SGMS2, SHISA2, SHISA4, SHMT1, SHROOM3, SIGLEC14, SIX2, SIX4, SLC11A1, SLC12A2, SLC12A5, SLC16A3, SLC16A5, SLC20A2, SLC22A16, SLC22A23, SLC25A12, SLC25A24, SLC25A4, SLC29A2, SLC2A12, SLC36A2, SLC37A4, SLC38A3, SLC39A10, SLC39A4, SLC41A3, SLC60A2, SLC7A8, SLC9A2, SMG1, SMPDL3B, SMTNL2, SOX18, SOX6, SOX9, SPEG, SPIN3, SPTB, SPTBN2, SPTSSA, SREBF1, SRF, SRL, SRPK3, SRXN1, SSH2, ST8SIA2, STAC, STAC3, STC1, STMN2, STMN3, STMN4, STON2, STRADB, STRIP2, STYX, SUMO1, SUSD5, SVIL, SYN1, SYNC, SYNM, SYNPO, SYNPO2, SYNPO2L, TACR1, TANC2, TCAP, TCEA3, TCN1, TEAD1, TENM1, TET2, TEX2, TEX9, TFRC, TIAM2, TLE4, TMEM140, TMEM170B, TMEM176A, TMEM182, TMEM201, TMEM254, TMEM38A, TMEM38B, TMEM45A, TMEM52, TMEM69, TMEM86A, TMOD1, TNFRSF11B, TNFRSF12A, TNIK, TNNC1, TNNC2, TNNI2, TNNT1, TNNT3, TOB1, TPK1, TPM1, TPM2, TRDN, TREH, TRIB1, TRIB3, TRIM63, TRIM7, TRIM72, TRPM5, TRPV5, TTC12, TTC23, TTC39A, TTC9, TTLL11, TTN, TUBA8, TUBB4B, TXLNB, UBE2D1, UBE2D4, UBE2G1, UBE2QL1, UBR3, UCHL1, UNC45B, UQCC2, USF3, USP13, USP2, USP24, USP28, VAPA, VCL, VDR, VEGFD, VEPH1, VLDLR, VMA21, VPS13A, WDR64, WIPF3, WNK1, WNK2, WWP1, XIRP2, XK, XKR6, YBX3, YIPF1, ZBTB18, ZBTB44, ZDHHC18, ZDHHC22, ZNF106, ZNF462, ZNF469, ZNF639, ZNF853, ZSWIM2, ZYG11B
Column: 41598_2019_49548_MOESM3_ESM.xlsx-Sheet1-Homologous_Human_Gene
Caption: Dataset 2

Paper: PMC6733950
